Paper: PMC8320258
Gene lists read by software from the paper's tables and supplementary files (Rummagene). Names were converted to human gene symbols, whatever the organism studied; row order is not kept.

Column: jitc-2021-002595supp001.xlsx-Patient_M1-Unnamed_1
Genes (59): FAM90A1 ASH1L GNAS LIFR TRAFD1 MYH11 USP19 NOS1 ZNF43 LMBRD2 PLOD2 PGRMC1 EGFLAM CTAGE6 HID1 PPCDC PSMD12 CDH23 FAM86B1 CTAGE4 HEATR3 ZNF436 SLC6A6 CERK ANGPT1 DENND2B TMEM160 NBEAL2 MGAT4A GANAB ZKSCAN3 TBL1XR1 RTTN RELN TFPT RIGI ZNF98 AFF4 LAMC3 UVRAG IGFN1 PCDH1 ARHGAP4 TAOK2 LRRC37B NUF2 C1orf167 NRAS MUC5B GOLGA8A MYO5B RPL15 TRMT11 PALM2AKAP2 SUZ12 PALB2 PELP1 TECPR1 KIAA1191

Column: jitc-2021-002595supp001.xlsx-Patient_M2-Unnamed_1
Genes (137): MYSM1 PIK3C2A KRT18 FAM124A LRP2 EDC3 MYO10 SETD2 CDK5RAP3 BRCA2 DMTF1 NLK AIRIM TM2D3 PRRC2C SLC9A6 NLGN1 EXOC3 INF2 AACS ATL2 NCOA5 TRRAP UNC13B SMCO3 PARN PCDHA3 GHRL PHF20 CADM1 OGFR ZNF43 ZNF429 TRIM39 AFDN SPTB LRP8 COL1A2 DIP2B FBXO15 TOP2B LZTR1 USF3 PSMG4 NDUFC2 ZNF107 SORL1 WWTR1 GALNT13 BFSP1 PKN1 AKR7A2 HMG20B ANK2 PCDH17 ZNF229 GMIP DDX11 SLC5A6 SERPINF1 PCDHGA12 ZDHHC24 FASTKD2 INTS8 RAVER1 MTA1 ATRX SHMT2 PCSK4 FAP HMGN5 AGTPBP1 DNMT1 SOCS6 DLX2 OBI1 PBXIP1 ZFC3H1 RAI1 TTN UBP1 SDC4 BRAF ZNF737 ANKRD18A PRSS12 ARHGAP21 ZNF559 SEMA4F MTMR2 ZNF112 EHD2 LEF1 SLC12A2 TGFBRAP1 TTC7B FLRT2 TBC1D10A PPTC7 LOXL3 KCNJ8 TRIM22 HECTD4 MRPS35 LILRB3 RLBP1 ZNF564 MARCHF6 MEF2D CNTNAP3B ZNF678 ZNHIT2 TRIM5 ZNF416 FBXO3 DHX38 WNK3 GATA6 BORA SMUG1 ARHGAP42 MSANTD3 SLC15A3 ECH1 ZNF644 ZNF106 ARHGAP35 MAP2K2 ECD PPIE MYO1B FAM234B HUWE1 ZNF844 KIAA0513 ZNF160 RIOK3

Column: jitc-2021-002595supp001.xlsx-Patient_M3-Unnamed_1
Genes (253): HTR5A NSUN5 MFSD1 FER1L6 DNAH7 LILRB1 PPP4R3C PKHD1L1 OTOL1 BRAF FURIN SLIT2 BCAT2 FREM1 SLC9A6 SNAPC4 MAGEL2 CD244 SP5 DYSF GZMK TET2 ANKRD34C CD163 MUC5AC POM121L2 OR2T6 CPLANE1 OR51S1 SLC34A2 LRRC53 ZNF8 MUC12 DOCK9 TBX20 ZSCAN25 RIMS1 WDR97 C16orf86 SLC12A1 TRIML2 GPR50 SREK1 CARD6 TDRD15 TNS3 WDR3 MAP3K8 TTLL6 ANKRD30A RIPOR1 ANK3 COL2A1 OR4C46 ALDH3B2 PRSS21 CACNA1E SLC1A1 XIRP2 TP53 CARNS1 DSC3 SP140 FLNA ROS1 PROS1 ZNF117 TNXB GABRB3 LGSN MYO18B GOLGA4 ZNF835 RANBP2 DPPA2 COL9A1 SH2B1 OR5P3 SERPINB11 MUC16 ILRUN SLC22A8 C8orf34 RGS3 NMNAT2 SIPA1 ITGA8 MICALL1 DNM3 CCDC141 JAG1 OR2T1 METTL26 TYRO3 SYT16 UBR4 OR52N5 OR1J2 CENPE PTGFRN ATP2C2 MYLK3 SCAI UBN2 SCN10A NID1 HYDIN ABI3BP SYT1 DNAH10 MALRD1 MEP1A SIPA1L3 ADAM33 DAO CEP112 CNTNAP4 ZNF25 SLC71A1 ZNF559 TTN DNAH5 CFAP54 CCDC39 RNF112 RAG2 GNAS KCNF1 TRIM65 SPATC1L POLI OR10D3 HCN4 CCDC40 GPR174 PLEKHA2 CRYBG3 PROSER3 SPHKAP NPAS3 PCDH15 GPR173 ZNF724 FAAH ZNF804B ACSS3 CADPS2 DDX39B TTLL8 SPMIP9 METTL22 TSPAN18 STAC OR2B3 CSMD1 PSG4 STAG3 SLC8A1 OR8H2 FMN1 SYNPO PTTG1 OR8K3 AFP FAP OR2B11 YIPF1 HCRTR2 KSR2 TRHDE RGPD3 MUC5B OSR1 ADAMTS20 WDR20 C1orf198 SYNE2 OR51F1 NLRP14 GLOD5 PLIN2 CNTNAP2 OR2L2 ATP1A3 XCR1 MAP4K4 RP1 NPHP1 ANGPTL5 NPTX1 BSX KRCC1 TRRAP DLL4 SP140L GPATCH2L SELENBP1 CASR TAS2R40 FLNC DMBT1 S1PR4 KLHL40 CFAP70 PXDNL POTEB MNDA EFCAB12 NRP2 DLX6 ADGRV1 SLC25A25 INAVA MROH8 AMER3 CACNG5 OR52A1 CDYL2 HLA-DQB1 CSPP1 JHY OGFR BTN2A1 KMT2B ABHD17A NPY2R FLOT2 OR52A5 CDH9 TRANK1 GABRA6 NWD2 CNTNAP5 POU3F4 USP5 PRKAR1B ST6GAL2 CFAP47 CSN2 ATG2A ZNF202 IFT56 ABCB1 MRC2 DYNC2I1 CWC25 PCDHB10 CSRNP1 RASGRP1 PRKD3 CHADL FBXW10 EID2

Column: jitc-2021-002595supp001.xlsx-Patient_CC1-Unnamed_1
Genes (92): DNAH5 ZNF667 MAP2 ITGA9 GPBAR1 GOLGA8R AMOTL1 LRRC7 SMCHD1 TTN MIER2 CES1 GLYR1 MYH13 MAP3K11 CLEC18B MYH4 KCNK1 LCP1 MARK3 MSH4 RGL3 SCN9A KIF17 FYCO1 HAS1 SHISA8 FREM2 SPSB1 MON1A NRAS ZNF347 CBFA2T2 ITGAX CHIT1 OR2T33 CHRM3 NEB ABCA6 SEZ6L COL11A1 NCDN DENND2C FOXN2 OR5T1 ZNF528 FN1 ARHGAP25 CR1L TUBB4A SERPINB3 NPY4R ZNF132 RPE65 MTCL2 LONRF2 GAD1 MUC16 OPA1 GRIA4 QRICH2 RPL10L PDE3A GTF3C1 DNAAF19 ZNF575 HERC1 STXBP5L SCN7A TMX3 MAP2K4 PTPRQ RPRD2 ODAD2 BUB3 NBPF20 NDUFA12 RBBP6 EPS15 SOX11 UBE2E2 TSPAN5 LRRN2 HSPB7 PDE1A EGR2 OBSCN ALX1 PSD2 VEGFC CCDC88B APBA2

Column: jitc-2021-002595supp001.xlsx-Patient_CC2-Unnamed_1
Genes (50): C6 ADGRB1 NTSR1 GFRA3 BEND3 TNRC18 UNC80 FGF23 ANKRD53 TEX10 OR1N1 CAMSAP2 AGBL1 AMPD1 NR1H4 LRP1B TP53 DNAH10 TAX1BP3 MSH4 KCNA10 CASK HS3ST4 STMN4 UBR7 GOLGA8A ALMS1 ZNF267 PATL1 GLUL CTC1 QTMAN HHLA1 COL2A1 RANBP10 L1CAM SLC9A4 RAPGEFL1 IFT56 TTC7B CDH18 OR6T1 NRAP CNKSR2 ARC KCNB1 CLCN5 ABCA13 HOXD3 TTC14

Column: jitc-2021-002595supp001.xlsx-Patient_CC3-Unnamed_1
Genes (34): ARHGEF1 CEP57L1 VIPR1 RPS2 MYG1 ZFC3H1 KRAS CDC73 TRIP12 TP53 AGK FBXO46 LRBA SORL1 EXOC1 COL27A1 ACAD11 CHST2 ANKHD1 ST6GALNAC5 THRAP3 CIMAP3 OSGIN1 AKNA ARMC1 MTERF3 ELAPOR1 DSP SON SCN9A RALGPS1 PPP6R2 ASB8 ITSN2
